Paper: PMC12040805
Source: Rummagene, which extracts columns of genes from supplementary tables. Genes are given as human symbols even where the study used another organism, and not in the table's order.

Column: 12672_2025_2427_MOESM1_ESM.xlsx-Table_S2_DEGs-Tag
Genes (2000): AACS AARS1 ABCA6 ABCB10 ABCE1 ABI3BP ABLIM2 ACAA1 ACADS ACAP1 ACKR1 ACOT9 ACOX2 ACP5 ACSBG1 ACSL4 ACSS1 ACTG1 ACTL6A ACTN2 ACTN3 ACTR3 ACTR6 ACVR1 ACVRL1 ADAM8 ADAMTSL2 ADAP2 ADCY4 ADGRF5 ADGRL1 ADH1A ADHFE1 ADI1 ADIPOQ ADIPOR1 ADIRF ADM2 ADNP ADO ADORA2B ADORA3 ADPRS AEBP1 AFAP1L2 AGO2 AGRN AHCY AHSA1 AIF1 AIMP2 AK1 AKIRIN1 AKNA AKR1B1 AKR1C3 ALAS2 ALCAM ALDH1A1 ALDH2 ALDH5A1 ALDH7A1 ALG3 ALG5 ALG8 ALKBH2 ALKBH6 ALPP AMMECR1L AMT AMY1C ANAPC13 ANGPTL2 ANK1 ANKLE1 ANKRD2 ANKRD22 ANKRD35 ANKRD37 ANXA11 ANXA2 ANXA5 AP1S1 AP3D1 AP3S1 APH1A APLNR APOBEC3B APOC1 APOD APOL3 APOLD1 APP APRT AQP9 ARFGAP1 ARHGAP15 ARHGAP27 ARHGAP9 ARHGDIB ARHGEF3 ARL16 ARL5A ARL6IP5 ARL6IP6 ARMC10 ARNT2 ARPC1A ARPC4 ARRB1 ARRDC2 ARSJ ART3 ART4 ASB10 ASCL2 ASF1B ASH2L ASNS ASPHD1 ATAD2 ATAD3A ATF4 ATG16L2 ATG3 ATIC ATOSB ATOX1 ATP1A2 ATP1B2 ATP2A1 ATP5MG ATP5MJ ATP5PB ATP6V0D1 ATP8B2 AURKA AURKAIP1 AZU1 B9D1 BANF1 BANK1 BATF BAZ2B BBOX1 BBS4 BCAR3 BCAT1 BCAT2 BCL10 BCL2L1 BCL9 BCS1L BDP1 BEST1 BET1 BEX1 BEX3 BGN BICRAL BIN2 BMP2K BMP7 BMS1 BOC BOD1 BORCS7 BPGM BPI BRD10 BRI3BP BRMS1 BST2 BTBD1 BTF3 BTF3L4 BTG2 BTK BTN3A2 BUB1B BZW2 C11orf68 C14orf132 C1QA C1QB C1QBP C1QC C1QTNF4 C1QTNF5 C1orf115 C1orf122 C1orf162 C1orf53 C1orf54 C2CD4B C5AR1 C8orf33 C8orf76 C9orf78 CA1 CA2 CA3 CA4 CACYBP CAD CALCRL CALHM6 CALM1 CAMK2A CAMKK2 CAPN11 CAPN3 CAPRIN1 CASP1 CASP8AP2 CASQ1 CASQ2 CAT CAVIN4 CBLN4 CBR1 CBX3 CBX7 CCDC127 CCDC136 CCDC167 CCDC69 CCL19 CCL23 CCL3 CCL4L1 CCL5 CCN1 CCNA2 CCNB1 CCNC CCNG1 CCNO CCNQ CCPG1 CCR7 CCT2 CCT3 CCT4 CCT6A CCT7 CCT8 CD151 CD163 CD19 CD209 CD247 CD248 CD27 CD300A CD300C CD302 CD37 CD48 CD53 CD6 CD68 CD70 CD72 CD74 CD79B CD84 CD93 CD96 CDA CDC123 CDC20 CDC25B CDC25C CDC42EP1 CDC42EP3 CDC50B CDC5L CDC7 CDCA3 CDCA4 CDCA5 CDCA7 CDK2 CDK5 CDKN1B CDKN1C CDKN3 CDO1 CDT1 CEACAM1 CEACAM3 CEACAM6 CEACAM8 CEBPA CEBPD CELSR3 CENPA CENPF CENPM CENPQ CENPU CENPW CEP350 CEP55 CERS2 CERT1 CFAP20 CFH CFL1 CHAD CHAF1B CHCHD1 CHCHD4 CHD1 CHEK1 CHKA CHMP2A CHMP5 CHRDL2 CHRNA5 CHST13 CHST15 CHSY1 CHTF18 CIAO2A CIAPIN1 CIBAR1 CIITA CILP CKAP4 CKM CKMT2 CLC CLDN23 CLDN5 CLEC1B CLEC3B CLEC4D CLIC5 CLNS1A CLOCK CLPP CMC1 CMPK1 CMSS1 CMTM2 CMTM6 CNIH1 CNOT7 CNPPD1 CNPY2 CNST COA7 COBLL1 COG5 COL15A1 COL17A1 COL2A1 COL9A2 COLGALT1 COMMD10 COPA COPG1 COPS6 COPZ1 COQ8A CORO1B CORO6 COX6A1 COX6A2 COX6B1 COX6C COX7A1 COXFA4L2 CPA3 CPN2 CPQ CPXM2 CRBN CREG1 CRHBP CRIP1 CRISPLD2 CRTAC1 CRTAP CRYAB CRYZ CSE1L CSF1R CSF2RA CSNK1D CSNK2B CSRNP1 CST7 CSTF2 CTDSPL CTDSPL2 CTSB CTSG CTSH CTSS CUTC CXCL12 CYBA CYBRD1 CYFIP2 CYGB CYP1B1 CYP4F3 CYP4V2 CYSTM1 CYTH1 CYTH4 CYTL1 CYYR1 DAP DAP3 DARS2 DCAF10 DCAF11 DCAF12 DCAF4 DCAF5 DCAF6 DCAF7 DCBLD1 DCBLD2 DCN DCSTAMP DCTN4 DCTPP1 DCUN1D5 DDA1 DDAH1 DDHD2 DDT DDX10 DDX17 DDX21 DDX27 DEDD2 DEF6 DEF8 DEFA1 DEFA3 DENND1C DENND2D DENND4C DENR DEPDC1 DEPP1 DERL2 DES DEXI DFFA DHCR7 DHPS DHRS13 DHX33 DHX58 DHX9 DIABLO DIAPH2 DISC1 DKC1 DLD DLL3 DLX1 DMTN DNAAF2 DNAAF5 DNAH1 DNAJA3 DNAJA4 DNAJB12 DNAJC22 DNAJC27 DNAJC28 DNASE1L3 DNMT1 DNPEP DNTTIP1 DOCK11 DOCK7 DONSON DPAGT1 DPCD DPEP2 DPH5 DPP3 DPT DPY19L1 DPY19L4 DPY30 DPYSL4 DR1 DROSHA DTL DTYMK DUS4L DUSP1 DUSP14 DUSP23 DUSP26 DUSP3 DXO DYNLT2B DYRK4 DYSF E2F1 E2F3 E2F5 E2F6 EBNA1BP2 EBP ECH1 ECHDC2 ECM2 ECRG4 EDIL3 EEF1E1 EFNA4 EFS EHD1 EID2 EIF1AY EIF2B3 EIF4E2 EIF4E3 EIF4EBP2 EIF4EBP3 EIF5B ELANE ELF1 ELOC ELP2 EMCN ENG ENO1 ENO3 ENPEP ENTPD1 EPAS1 EPB41L4B EPB42 EPHA2 EPM2AIP1 EPOR ERAP2 ERCC2 ERCC6L ERGIC2 ERGIC3 ERH ERO1A ESR1 EVA1C EVI2B EVI5L EXOC2 EXOC6 EXOSC1 EXOSC2 EXOSC3 EXOSC4 EXOSC5 EXTL2 EYA4 F12 F13A1 F5 FABP4 FADS1 FAF1 FAF2 FAM107B FAM110A FAM13A FAM216A FAM241B FAM24B FAM50A FAM86B1 FANCE FANCI FASN FASTKD3 FASTKD4 FBN2 FBP2 FBXO17 FBXO5 FCGR2A FCGRT FCHSD2 FCMR FCN1 FCRLA FDFT1 FEM1A FES FGD1 FGD5 FGF9 FGL2 FHIP1B FHL2 FIBP FIGNL1 FIRRM FIS1 FKBP14 FLRT2 FLT4 FLVCR2 FLYWCH2 FMO2 FOLR3 FOS FOXA2 FOXC1 FOXF1 FOXF2 FOXO1 FOXO3 FPR1 FPR3 FRMD3 FSD2 FTSJ1 FUBP3 FUCA1 FUNDC1 FXYD1 FYTTD1 FZD2 G0S2 G3BP1 GAB2 GABBR1 GADD45B GALK2 GALNT4 GANAB GAPDH GAPT GART GAS1 GATC GATM GBGT1 GBP2 GDF10 GDPD5 GEMIN4 GEMIN6 GET1 GET4 GFI1 GFI1B GFM2 GFPT1 GFRA2 GGCT GGH GHR GIMAP4 GIMAP6 GIMAP8 GIPC1 GJA1 GJA4 GLDN GLIPR2 GLMN GLRB GMFB GMIP GMPS GNA15 GNAI2 GNG12 GNL2 GNPNAT1 GNPTAB GNS GOLPH3 GOLT1B GP1BA GP1BB GP9 GPATCH4 GPC2 GPD1 GPD1L GPSM3 GPT GPT2 GPX1 GPX4 GRAMD1A GRHL1 GRN GRPEL2 GSDME GSN GSS GSTM2 GSTP1 GTF2A2 GTF2E2 GTF2H3 GTF3C3 GTPBP4 GUCD1 GUF1 GUK1 GULP1 GYPA GYPB GYPC GYPE GZMA GZMB GZMH GZMK H1-5 H2AZ1 H4C2 HACD1 HACD2 HBA1 HBB HBD HBG2 HBP1 HBQ1 HCK HCLS1 HCST HDAC1 HDAC2 HDC HEBP1 HERC6 HERPUD1 HEY2 HEYL HGH1 HGS HHATL HINT1 HJV HK3 HLA-DOA HLA-DPA1 HLA-DPB1 HLA-DQB1 HLA-DRA HLA-DRB3 HLA-DRB4 HLA-F HMBS HMGB3 HMGCR HMGN1 HMGN4 HMOX1 HNMT HNRNPA1 HNRNPA2B1 HNRNPA3 HNRNPAB HNRNPC HNRNPDL HNRNPH3 HNRNPK HOOK1 HOXB5 HOXB7 HOXB9 HOXC13 HOXC4 HOXD11 HOXD13 HPRT1 HPS3 HRC HS3ST2 HSBP1 HSD11B1 HSD17B7 HSP90AB1 HSPA9 HSPB2 HSPE1 HTRA1 HYOU1 IARS1 IBTK IDI2 IFI27 IFI30 IFI44L IFI6 IFIT1B IFITM1 IFNAR1 IFRD1 IFT25 IFT43 IGF2BP3 IGFBP5 IGFLR1 IGSF21 IGSF6 IKBIP IKZF1 IL10RA IL17D IL18 IL18RAP IL1B IL33 ILF2 ILF3 ILK IMPA1 IMPA2 INHBB INHBE INMT INPP5D INTS13 INTS2 INTS8 IP6K3 IRAK1 IRAK3 IRF8 IRF9 IRS1 IRX6 ISG20 ISL1 ITGA2B ITGAE ITGAL ITGAM ITGB1 ITGB1BP1 ITGB1BP2 ITGB2 JAG1 JAK2 JCHAIN JPH3 JPT1 JSRP1 KANK2 KAT6A KBTBD12 KCNAB1 KCNIP3 KCNK17 KCNMB1 KCTD12 KCTD17 KCTD5 KDM5D KEL KHDRBS1 KHSRP KIF20A KIF20B KIF21A KIF2C KIF4A KIR2DL3 KIT KLC1 KLF1 KLF13 KLHDC1 KLHL28 KLHL3 KLHL41 KLHL5 KLRG1 KMT5B KNSTRN KPNB1 KRT10 KRT18 KTI12 KXD1 LAGE3 LAMB1 LAPTM4B LARP6 LAT LAT2 LAX1 LBP LCN2 LCOR LCP1 LCP2 LDB3 LDHB LDHD LDLR LEP LEPROT LGALS1 LGALS12 LGR4 LHFPL6 LHPP LILRA3 LIX1L LLPH LMBRD1 LMNB1 LMNB2 LMO2 LPAR6 LPCAT2 LPIN2 LRG1 LRIG3 LRP1 LRP10 LRP11 LRP8 LRR1 LRRC23 LRRC42 LRRFIP1 LRRFIP2 LRWD1 LSM4 LSM5 LSM7 LST1 LTAP1 LTB LTB4R LTBP2 LTC4S LTF LUZP1 LY6G6D LY6G6F LY86 LY9 LYL1 LYPD6 LYPLA1 LYPLAL1 LYVE1 LYZ MAD2L1BP MAD2L2 MAF MAFB MAK16 MALL MALSU1 MANSC1 MAOA MAP3K5 MAP3K8 MAP4 MAP4K1 MAP7 MAPK1 MAPK10 MAPK6 MAPRE1 MAPRE2 MARCKSL1 MARF1 MASTL MB MB21D2 MBP MC1R MCEMP1 MCM10 MCM7 MCTS1 ME1 MEA1 MED10 MED19 MED20 MED30 MED6 MEDAG MELK MEOX1 MEPE MEX3B MEX3C MFAP3 MGAT1 MGAT4B MGP MGST2 MGST3 MIA MICA MICAL2 MICALL1 MIEF1 MIGA2 MINDY1 MIS12 MIX23 MKNK2 MKRN1 MLF2 MLKL MLLT11 MMACHC MMP8 MMP9 MMRN1 MNAT1 MND1 MNDA MORN2 MOV10 MPO MPP1 MPV17 MPZL1 MRGBP MRGPRF MRPL12 MRPL13 MRPL22 MRPL3 MRPL33 MRPL36 MRPL37 MRPL48 MRPL49 MRPL50 MRPL9 MRPS10 MRPS18A MRPS21 MRPS23 MRPS26 MRPS28 MRPS30 MRPS33 MRPS34 MRPS5 MRPS7 MRTO4 MS4A3 MSANTD3 MSH6 MSI2 MSMO1 MSS51 MST1 MSX1 MT1F MT1M MTA1 MTA3 MTARC1 MTBP MTF1 MTF2 MTFP1 MTFR1 MTFR2 MTHFD1L MTHFD2 MTIF3 MTPN MTREX MTSS1 MTURN MTX1 MTX2 MTX3 MUSTN1 MVB12A MVD MX1 MXD1 MXRA5 MYADM MYB MYCBP2 MYCT1 MYDGF MYG1 MYH2 MYH7 MYL1 MYL3 MYL4 MYLIP MYO10 MYO19 MYO1F MYO1G MYOM1 MYOM2 MYOM3 MYOT MYOZ1 NAA10 NAAA NACA NADK NAE1 NARS1 NAT14 NAT9 NAXE NBPF9 NCAPD2 NCBP2 NCKAP1L NCOA1 NCOA7 NCOR2 NDC80 NDEL1 NDFIP2 NDST1 NDUFA11 NDUFAF2 NDUFAF7 NDUFB9 NEB NECTIN3 NELFCD NFE2 NFE2L3 NFIB NFIC NFKB1 NFXL1 NGDN NICN1 NIF3L1 NIFK NIPA1 NISCH NKG7 NKTR NKX2-2 NKX3-2 NLRP12 NLRP3 NMD3 NME2 NME7 NMNAT3 NMT2 NOB1 NOC2L NOL11 NOMO1 NONO NOP56 NOP58 NOTCH1 NOTCH2 NOTCH4 NPL NPM1 NPR3 NR1D2 NR1H3 NR2F6 NRAP NRGN NRIP1 NRSN2 NSL1 NSMF NSUN2 NT5C3B NTPCR NTRK1 NUDC NUDT11 NUDT5 NUMBL NUP107 NUP205 NUP214 NUP54 NUTF2 NXF1 NXN OAS2 ODAD4 OIP5 OLFM4 OLFML3 OLR1 OPTN ORM1 ORMDL3 OSTC OSTF1 OTUD1 P2RX1 P2RY13 P2RY8 P3H1 P3H4 P4HA1 P4HA2 PADI4 PANX2 PAPOLA PAQR3 PARM1 PARP12 PARP9 PARPBP PARVG PBK PBLD PCDH12 PCED1B PCGF2 PCGF6 PCK2 PCLAF PCSK7 PCYOX1 PDCD5 PDCD6 PDE1B PDE7A PDGFC PDGFRB PDIA6 PDK4 PDLIM3 PDP1 PDZD2 PDZK1IP1 PDZRN4 PEBP4 PECAM1 PEDS1-UBE2V1 PELI1 PELO PEMT PER2 PERP PES1 PEX6 PFDN6 PFKFB3 PGAM1 PGAM2 PGAM4 PGK1 PGLYRP1 PGM3 PGM5 PGRMC1 PHF14 PHF19 PHF2 PHF23 PHGDH PHKA2 PHKG1 PHTF2 PI16 PIAS1 PIAS3 PIERCE1 PIGQ PIGU PIGW PIM2 PIMREG PINK1 PIR PITPNM1 PJA2 PKM PKMYT1 PLAAT3 PLAAT4 PLAC9 PLCB2 PLCD4 PLCG2 PLD1 PLEKHA1 PLEKHO2 PLIN1 PLOD3 PLP2 PLPP1 PLPP7 PLVAP PLXDC1 PLXDC2 PMM2 PNMA2 PNPLA2 PNPLA7 PODN PODXL2 POLA2 POLD2 POLG2 POLR1C POLR1F POLR2F POLR2H POLR2J POLR2J3 POLR3D POLR3F POLRMT POMGNT1 PON2 POP5 POPDC2 PPA1 PPAT PPBP PPIA PPID PPM1M PPOX PPP1CC PPP1R14A PPP1R14B PPP1R16B PPP3CC PPP4C PPP4R4 PPT1 PPTC7 PRAM1 PRAME PRC1 PRDX1 PREPL PRG2 PRG3 PRG4 PRICKLE4 PRIM2 PRKCSH PRKD2 PRMT5 PRMT6 PROS1 PRR3 PRR7 PRRC1 PRRX1 PSAT1 PSMA3 PSMA5 PSMB10 PSMB2 PSMB4 PSMB5 PSMD2 PSMD3 PSMF1 PSMG1 PSMG3 PSRC1 PSTPIP1 PTEN PTGDS PTGER4 PTGES3 PTGIS PTH1R PTK2B PTK7 PTMA PTMS PTPN7 PTPRB PTPRC PTPRM PTTG1 PUM2 PUS7 PVR PWP1 PYGM R3HDM4 RAB12 RAB15 RAB20 RAB23 RAB2A RAB31 RAB3IL1 RAB5B RAB5IF RAB7A RABEP1 RABGAP1 RABGGTB RAC3 RAD51AP1 RAD54L RADX RAE1 RALB RALGDS RANBP10 RANGAP1 RAPGEF3 RAPGEF6 RARRES2 RASD1 RASIP1 RASL12 RASSF2 RAVER1 RB1CC1 RBBP7 RBIS RBM17 RBM33 RBM34 RBM6 RBP7 RBX1 RCC1 RCN2 RCOR3 RDH11 REC8 RENBP REPS2 RERGL RETN RFC2 RFC3 RFC4 RFC5 RFTN2 RFWD3 RGCC RGL4 RGS1 RGS10 RGS5 RHAG RHD RHEB RHOG RHOJ RHPN2 RILPL2 RIPK2 RIPOR2 RITA1 RMDN1 RMI2 RNASE3 RNASE4 RNASEH2A RNASEL RNASET2 RND3 RNF10 RNF123 RNF181 RNF213 RNF216 RNF7 ROMO1 RP9 RPA3 RPAP3 RPF1 RPF2 RPL13 RPL14 RPL17 RPL23A RPL28 RPL37A RPL3L RPL7 RPL7L1 RPL9 RPLP0 RPN2 RPP21 RPP40 RPS15 RPS18 RPS28 RPUSD2 RPUSD3 RRAS2 RRN3 RRP1B RSBN1 RSL24D1 RSPO3 RTCA RTN4IP1 RTRAF RUFY1 RUVBL1 RXYLT1 RYBP RYR1 S100A9 S1PR4 SAE1 SAMSN1 SAP18 SAP30L SAR1A SASH3 SBDS SCARB1 SCARF2 SCD SCML1 SCNM1 SCO1 SCOC SCRG1 SCRIB SDC4 SDHAF3 SDHC SEC13 SEC14L4 SEC14L5 SEC23A SEC23B SEC61A1 SEC61B SEC62 SECISBP2 SELE SELENBP1 SELENOP SELL SEMA4A SEMA4D SEPHS1 SERF1A SERF1B SERP2 SERPINA3 SERPINF1 SERPING1 SESN1 SETBP1 SETD9 SETX SF3A2 SF3B2 SF3B4 SF3B6 SFRP2 SFRP4 SFXN1 SGCA SGCE SGCG SGO2 SH3BGRL2 SH3GL2 SH3GL3 SH3TC1 SHANK3 SHB SHMT2 SHROOM3 SIDT2 SINHCAF SIPA1 SIRPA SIX4 SKP2 SLA SLA2 SLC10A4 SLC15A3 SLC16A10 SLC18B1 SLC19A3 SLC22A16 SLC22A23 SLC22A4 SLC24A3 SLC25A10 SLC25A13 SLC25A20 SLC25A22 SLC25A23 SLC25A28 SLC25A34 SLC25A37 SLC29A1 SLC2A5 SLC30A3 SLC30A5 SLC33A2 SLC35A2 SLC35B1 SLC35F2 SLC35G1 SLC36A1 SLC37A2 SLC38A2 SLC38A5 SLC39A6 SLC3A2 SLC43A1 SLC43A2 SLC43A3 SLC44A2 SLC46A2 SLC52A2 SLC6A15 SLC7A1 SLC7A10 SLC7A5 SLC7A7 SLC9B2 SLCO2A1 SLCO3A1 SLIT2 SLMAP SLPI SLX9 SMAD5 SMARCA4 SMARCE1 SMG5 SMO SMPDL3A SMS SMYD1 SMYD3 SNAP25 SNAPC1 SNAPC2 SNCA SNF8 SNORC SNRK SNRPB2 SNRPF SNRPG SNU13 SNX10 SNX14 SNX4 SNX5 SORBS1 SORL1 SOWAHC SOX17 SOX18 SOX7 SPA17 SPAG9 SPATA18 SPCS3 SPEG SPI1 SPNS1 SPOCK2 SPP1 SPRY1 SPTBN1 SRD5A1 SREBF2 SRM SRP72 SRSF9 SSBP2 SSH2 ST13 ST3GAL4 ST6GALNAC4 ST6GALNAC6 STAB1 STARD13 STARD8 STAT2 STAT5B STBD1 STK3 STOML2 STRADB STRAP STX10 STX11 STX1A STYXL1 SUCNR1 SULF1 SUMF1 SUMF2 SUMO2 SUN1 SUSD1 SWI5 SWT1 SYK SYNE3 SYNGR1 SYNJ2BP SYNPO2L TACO1 TAF2 TAF9B TAGLN2 TANGO2 TARBP2 TARS1 TARS2 TATDN1 TBC1D10C TBC1D31 TBCA TBX15 TBXAS1 TCEAL2 TCEAL8 TCF12 TCIM TCN2 TCP1 TCTN3 TDRD1 TEAD4 TEDC1 TEK TENT5A TENT5C TERF2IP TEX2 TEX30 TFAM TFPT TFRC TGFB3 TGFBR2 TGIF2 TGM2 THBS4 THOC3 THOC5 THOC6 TIGD5 TIMCC TIMD4 TIMELESS TIMM8A TIMP4 TINF2 TIPIN TIPRL TK1 TLCD3A TLN1 TLN2 TLR5 TLR7 TLR8 TM2D3 TM4SF18 TM9SF2 TM9SF4 TMBIM1 TMBIM4 TMBIM6 TMCC2 TMED3 TMED7 TMED9 TMEM101 TMEM106C TMEM120A TMEM147 TMEM14A TMEM175 TMEM177 TMEM201 TMEM258 TMEM37 TMEM38B TMEM41B TMEM44 TMEM54 TMEM69 TMEM71 TMEM9B TMOD4 TNC TNFAIP6 TNFRSF10B TNFRSF13B TNFRSF14 TNFRSF17 TNFRSF1B TNFSF10 TNFSF13B TNMD TNNC1 TNNC2 TNNI2 TNNT3 TOB1 TOMM40 TOP2A TOPBP1 TP53BP1 TP53INP1 TPD52L2 TPM3 TPP1 TPSAB1 TPST1 TRAM2 TRAPPC12 TRIB1 TRIM21 TRIM22 TRIM38 TRIM58 TRIM63 TRIP13 TRIP6 TRIT1 TRMT112 TROAP TRRAP TSC22D1 TSEN34 TSFM TSHZ2 TSLIG2 TSPAN3 TSPAN32 TSPAN33 TSPAN8 TSPO2 TTC14 TTC23 TTF2 TTK TUBA1C TUBB2B TUBB6 TUBB8 TUFM TULP3 TUSC3 TUT7 TXN TXNDC17 TXNDC9 TXNIP TXNRD1 UAP1 UBA6 UBA7 UBE2D4 UBE2O UBE2Q2 UBE2V2 UBL7 UBQLN2 UBXN6 UCP2 UGDH ULBP1 UNG UQCRC2 UQCRH UROS USP11 USP22 USP24 USP49 UTP14A UTP23 UTP3 UTP6 UTS2 VAMP7 VAMP8 VASH2 VAV1 VCAN VCP VDAC1 VDAC2 VIT VMO1 VPS25 VPS28 VPS37D VPS72 VSIG4 VWCE WAS WASF2 WBP1L WDCP WDR18 WDR43 WDR46 WDR48 WDR54 WHR1 WLS WNK1 WRAP53 WSB2 XAF1 XIRP1 XIRP2 XPNPEP1 XPO5 XRN2 YAE1 YAP1 YBX1 YBX3 YEATS2 YES1 YIF1A YIF1B YIPF3 YIPF4 YPEL5 YWHAQ ZBED4 ZBED8L ZBTB20 ZC3H8 ZCCHC24 ZDHHC14 ZDHHC3 ZEB2 ZFAND2A ZFP36 ZFR ZFYVE21 ZIC2 ZMYM1 ZMYND19 ZNF106 ZNF135 ZNF14 ZNF148 ZNF217 ZNF277 ZNF280B ZNF286A ZNF365 ZNF451 ZNF512B ZNF581 ZNF586 ZNF593 ZNF671 ZNF672 ZNF696 ZNF763 ZNF786 ZNHIT6 ZNRD2 ZXDB ZZZ3

Column: 12672_2025_2427_MOESM1_ESM.xlsx-Table_S3_Fer-Ferroptosis_releated_gene_symbol
Genes (488): ABCC1 ABCC5 ABHD12 ACADSB ACO1 ACOT1 ACSF2 ACSL1 ACSL3 ACSL4 ACVR1B ADAM23 ADAMTS13 ADIPOQ AEBP2 AGPAT3 AGPS AHCY AIFM2 AKR1C1 AKR1C2 AKR1C3 AKT1S1 ALB ALDH3A2 ALOX12 ALOX12B ALOX15 ALOX15B ALOX5 ALOXE3 AMN ANGPTL7 ANO6 AQP3 AQP5 AQP8 AR ARF6 ARRDC3 ASAH2 ASNS ATF2 ATF3 ATF4 ATG13 ATG16L1 ATG3 ATG4D ATG5 ATG7 ATM ATP5MC3 ATP6V1G2 AURKA BACH1 BAP1 BCAT2 BECN1 BEX1 BID BMAL1 BNIP3 BRD2 BRD3 BRD4 BRD7 BRDT BRPF1 CA9 CAMKK2 CAPG CARS1 CAV1 CBR1 CBS CCDC6 CD44 CD82 CDC25A CDCA3 CDH1 CDKN1A CDKN2A CDO1 CEBPG CFL1 CGAS CHAC1 CHMP1A CHMP5 CHMP6 CHP1 CIRBP CISD1 CISD2 CISD3 CLTRN COPZ1 COX4I2 CP CPEB1 CREB1 CREB3 CREB5 CS CTSB CXCL2 CYB5R1 CYBB CYGB CYP4F8 DAZAP1 DCAF7 DDIT3 DDIT4 DDR2 DECR1 DHODH DLD DNAJB6 DPEP1 DPP4 DRD4 DRD5 DUOX1 DUOX2 DUSP1 ECH1 EGFR EGLN2 EGR1 EIF2AK4 EIF2S1 ELAVL1 ELOVL5 EMC2 ENO3 ENPP2 EPAS1 ETV4 EZH2 FABP4 FADS1 FADS2 FANCD2 FAR1 FBXW7 FGF21 FH FLT3 FNDC5 FOXO4 FTH1 FTL FTMT FURIN FXN FZD7 G6PD GABARAPL1 GABARAPL2 GABPB1 GALNT14 GCH1 GCLC GDF15 GJA1 GLRX5 GLS2 GOT1 GPAT4 GPT2 GPX2 GPX4 GRIA3 GSK3B GSTM1 GSTZ1 HAMP HAVCR1 HBA1 HCAR1 HDDC3 HELLS HERPUD1 HIC1 HIF1A HILPDA HMGB1 HMOX1 HNF4A HRAS HSD17B11 HSF1 HSPA5 HSPB1 IDH1 IDH2 IDO1 IFNA1 IFNA10 IFNA13 IFNA14 IFNA16 IFNA17 IFNA2 IFNA21 IFNA4 IFNA5 IFNA6 IFNA7 IFNA8 IFNG IL1B IL33 IL6 INTS2 IREB2 ISCU JDP2 JUN KDM3B KDM4A KDM5A KDM5C KDM6B KEAP1 KIF20A KLF2 KLHDC3 KLHL24 KMT2D KRAS LAMP2 LCE2C LCN2 LGMN LIFR LIG3 LONP1 LPCAT3 LPIN1 LRRFIP1 LURAP1L LYRM1 MAFG MAP1LC3A MAP3K11 MAP3K14 MAP3K5 MAPK1 MAPK14 MAPK3 MAPK8 MAPK9 MAPKAP1 MARCHF5 MDM2 MDM4 MEF2C METTL14 MFN2 MGST1 MIB1 MIB2 MICU1 MIOX MLLT1 MLST8 MMD MMP13 MPC1 MS4A15 MT1G MT3 MTCH1 MTDH MTF1 MTOR MUC1 MYB MYCN NCF2 NCOA3 NCOA4 NDRG1 NEDD4 NEDD4L NF2 NFE2L2 NFS1 NGB NNMT NOS2 NOX1 NOX3 NOX4 NOX5 NQO1 NR1D1 NR1D2 NR4A1 NR5A2 NRAS NT5DC2 NUPR1 OSBPL9 OTUB1 OXSR1 P4HB PANX1 PANX2 PAQR3 PARK7 PARP1 PARP10 PARP11 PARP12 PARP14 PARP15 PARP16 PARP2 PARP3 PARP4 PARP6 PARP8 PARP9 PCK2 PDK4 PDSS2 PEBP1 PEDS1 PEX10 PEX12 PEX2 PEX3 PEX6 PGD PGRMC1 PHF21A PHKG2 PIEZO1 PIK3CA PIR PLA2G6 PLIN2 PLIN4 PML POM121L12 POR PPARA PPARD PPARG PPP1R13L PRDX1 PRDX6 PRKAA1 PRKAA2 PRKCA PROK2 PROM2 PRR5 PSAT1 PTEN PTGS2 PTPN18 PTPN6 QSOX1 RARRES2 RB1 RBMS1 RELA RGS4 RICTOR RIPK1 RPL8 RPTOR RRM2 SAT1 SCD SCP2 SELENOI SELENOS SENP1 SESN2 SETD1B SIAH2 SIRT1 SIRT2 SIRT3 SIRT6 SLC11A2 SLC16A1 SLC1A4 SLC1A5 SLC25A28 SLC2A1 SLC2A12 SLC2A14 SLC2A3 SLC2A6 SLC2A8 SLC38A1 SLC39A14 SLC39A7 SLC3A2 SLC40A1 SLC7A11 SLC7A5 SMAD7 SMG9 SMPD1 SNCA SNX4 SNX5 SOCS1 SOX2 SP1 SQSTM1 SRC SREBF1 SREBF2 SRSF9 SRXN1 STAT3 STEAP3 STING1 STK11 STMN1 SUV39H1 TAFAZZIN TBK1 TERT TF TFAM TFAP2A TFAP2C TFR2 TFRC TGFB1 TGFBR1 TIMM9 TIMP1 TLR4 TMBIM4 TMSB4X TMSB4Y TNFAIP3 TOR2A TP53 TP63 TRIB2 TRIB3 TRIM21 TRIM26 TRIM46 TSC1 TSC22D3 TTPA TUBE1 TXN TXNIP TXNRD1 TYRO3 UBC ULK1 ULK2 USP11 USP35 USP7 VCP VDAC2 VDR VEGFA VLDLR WIPI1 WIPI2 WWTR1 XBP1 YAP1 YTHDC2 YWHAE YY1AP1 ZEB1 ZFP36 ZFP69B ZNF419

Column: 12672_2025_2427_MOESM1_ESM.xlsx-Table_S4_common_genes-77_common_elements_in_DEGs_and_Ferroptosis
Genes (73): ACSL4 ADIPOQ AHCY AKR1C3 ASNS ATF4 ATG3 AURKA BCAT2 BEX1 CAMKK2 CDCA3 CDO1 CFL1 CHMP5 COPZ1 CTSB CYGB DLD DUSP1 ECH1 ENO3 EPAS1 FABP4 FADS1 GJA1 GPX4 HBA1 HERPUD1 HMOX1 IL1B IL33 INTS2 KIF20A LCN2 LRRFIP1 MAP3K5 MAPK1 MTF1 MYB NR1D2 PANX2 PAQR3 PARP12 PARP9 PCK2 PDK4 PEX6 PGRMC1 PIR PRDX1 PSAT1 PTEN RARRES2 SCD SLC25A28 SLC3A2 SLC7A5 SNCA SNX4 SNX5 SREBF2 TFAM TFRC TMBIM4 TRIM21 TXN TXNIP TXNRD1 USP11 VDAC2 YAP1 ZFP36

Column: 12672_2025_2427_MOESM1_ESM.xlsx-Table_S4_common_genes-Unnamed_7
Genes (20): ALB EGFR GPX2 GPX4 HIF1A HSPA5 IL1B IL6 JUN MTOR PARP1 PPARA PPARG PTEN SIRT1 SLC2A1 SRC STAT3 TP53 UBC

Column: 12672_2025_2427_MOESM1_ESM.xlsx-Table_S9_TFs-Factor
Genes (1037): ADNP ADNP2 AEBP2 AFF1 AFF4 AGO1 AGO2 AHR ALKBH3 APOBEC3B AR ARID1A ARID3A ARID3B ARNT ARNT2 ARRB1 ASCL1 ASCL2 ASH1L ASH2L ASXL1 ATF1 ATF2 ATF3 ATF4 ATF7IP ATOH1 ATRX AUTS2 BACC1 BACH1 BACH2 BAHD1 BANF1 BARX1 BARX2 BATF BATF3 BCAT1 BCL11A BCL11B BCL3 BCL6 BCLAF1 BCOR BDP1 BHLHE40 BMAL1 BMI1 BPTF BRCA1 BRD1 BRD2 BRD3 BRD4 BRD7 BRD9 BRF1 BRPF3 CALU CAMTA2 CASP8AP2 CAVIN1 CBFA2T2 CBFA2T3 CBFB CBX1 CBX2 CBX3 CBX4 CBX5 CBX6 CBX7 CBX8 CCND2 CCNT2 CD34 CD74 CDC5L CDCA2 CDK12 CDK2 CDK6 CDK7 CDK8 CDK9 CDKN1B CDX2 CEBPA CEBPB CEBPD CEBPG CEBPZ CENPC CENPT CHAMP1 CHAT CHD1 CHD2 CHD4 CHD5 CHD7 CHD8 CHRM2 CIITA CLOCK CNOT3 COIL COPS2 CREB1 CREB3 CREB3L4 CREBBP CREM CRY1 CSDE1 CSNK2A1 CTBP1 CTBP2 CTCF CTCFL CTNNB1 CTRL CUX1 DAXX DCP1A DDX11 DDX20 DDX21 DDX5 DEAF1 DEK DIDO1 DLX1 DLX2 DNMT1 DNMT3A DNMT3B DPF1 DPF2 DR1 DRAP1 DROSHA DUX4 DYRK1A E2F1 E2F2 E2F3 E2F4 E2F5 E2F6 E2F7 E2F8 EBF1 EBF3 EBNA1BP2 EED EGFR EGLN2 EGR1 EGR2 EGR3 EHF EHMT2 ELF1 ELF2 ELF3 ELF5 ELK1 ELK3 ELK4 ELL2 EMSY EMX1 EOMES EPAS1 EPC1 EPO EPOP ERCC2 ERCC3 ERCC6 ERG ESCO2 ESR1 ESRRA ETS1 ETS2 ETV1 ETV4 ETV5 ETV6 ETV7 EWSR1 EZH1 EZH2 FEV FEZF1 FLI1 FOS FOSL1 FOSL2 FOXA1 FOXA2 FOXD2 FOXG1 FOXH1 FOXJ2 FOXK1 FOXK2 FOXM1 FOXO1 FOXO3 FOXP1 FOXP2 FOXP3 FUS GABPA GATA1 GATA2 GATA3 GATA4 GATA6 GATAD1 GATAD2B GFI1B GLI2 GLI4 GLIS1 GLIS2 GLYR1 GMEB1 GMEB2 GPS2 GREB1 GRHL1 GRHL2 GRHL3 GTF2A2 GTF2B GTF2E2 GTF2F1 GTF2I GTF3C1 GTF3C2 GUCY1B1 H2AX H3-3B HAP1 HBP1 HCFC1 HDAC1 HDAC2 HDAC3 HDAC4 HDAC6 HDAC8 HDGF HECTD1 HES1 HES2 HESX1 HEXIM1 HEY1 HEYL HHEX HIC1 HIF1A HINFP HIRA HJURP HLF HLTF HMBOX1 HMG20A HMGN1 HMGN3 HNF1A HNF1B HNF4A HNF4G HNRNPLL HOXA1 HOXA13 HOXA4 HOXA6 HOXA9 HOXB13 HOXB6 HOXB7 HOXC11 HOXC9 HSF1 ICE1 ICE2 ID3 IKZF1 IKZF2 IL1B ILK ING2 ING5 INO80 INSM2 INTS11 INTS3 IRAK1 IRAK4 IRF1 IRF2 IRF3 IRF4 IRF5 IRF9 JARID2 JMJD1C JMJD6 JUN JUNB JUND KAT2A KAT2B KAT5 KAT7 KAT8 KDM1A KDM2B KDM3A KDM4A KDM4B KDM4C KDM5A KDM5B KDM5C KDM6B KLF1 KLF10 KLF11 KLF12 KLF13 KLF15 KLF16 KLF17 KLF3 KLF4 KLF5 KLF6 KLF7 KLF8 KLF9 KMT2A KMT2B KMT2D L3MBTL2 L3MBTL4 LARP7 LDB1 LEF1 LEO1 LHX2 LHX4 LHX5 LIN9 LMNA LMNB1 LMO1 LMO2 LMTK3 LRWD1 LYL1 MAF MAFB MAFF MAFG MAFK MAML3 MAP2K1 MAPK1 MAX MAZ MBD2 MBD3 MBD4 MBOAT4 MBTD1 MCM3 MCM5 MCM7 MDM2 MECOM MECP2 MED1 MED12 MEF2A MEF2B MEF2C MEF2D MEIS1 MEN1 MIER1 MITF MLLT1 MLLT3 MNT MRE11 MTA2 MTA3 MXD3 MXI1 MYB MYBL2 MYC MYCN MYF5 MYF6 MYH11 MYNN MYOD1 MYOG MZF1 NANOG NBN NCAPG NCAPG2 NCOA1 NCOR1 NCOR2 NELFA NELFE NEUROD1 NEUROG2 NFAT5 NFATC1 NFATC3 NFE2 NFE2L1 NFE2L2 NFIA NFIC NFIL3 NFKB1 NFKB2 NFRKB NFYA NFYB NFYC NIPBL NKRF NKX2-1 NKX2-2 NKX3-1 NONO NOTCH1 NPAT NR0B2 NR1H2 NR1H3 NR2C2 NR2F1 NR2F2 NR2F6 NR3C1 NR3C2 NR4A1 NR4A2 NR5A2 NRF1 NSD2 NUP98 OGA OGT OLFM2 ORC1 ORC2 OSR2 OTX2 OVOL2 OVOL3 PAF1 PALB2 PARP1 PATZ1 PAX3 PAX5 PAX6 PBX1 PBX2 PBX3 PCGF1 PCGF2 PDX1 PGR PHF2 PHF6 PHF8 PIAS1 PIAS4 PITX3 PKNOX1 PLRG1 PMEL PML POLB POLR2B POLR2H POLR2M POLR3A POLR3D POLR3G POLR3GL POU2F1 POU2F2 POU3F2 POU5F1 PPARD PPARG PPARGC1A PRAME PRDM1 PRDM10 PRDM11 PRDM12 PRDM14 PRDM2 PRDM6 PRKDC PROX1 PRPF4 PSIP1 PSMA7 PTPN11 PTTG1 PYGO2 RAC3 RAD21 RAD51 RAG1 RAG2 RARA RARG RB1 RBAK RBBP5 RBCK1 RBL1 RBL2 RBP2 RBPJ RCOR1 REL RELA RELB REPIN1 REST RFX1 RFX2 RFX5 RING1 RNF2 RPE RUNX1 RUNX1T1 RUNX2 RUNX3 RUVBL1 RXRA RXRG RYBP SAP30 SATB1 SCML2 SCRT1 SCRT2 SETD1A SETDB1 SETX SF1 SFMBT1 SFPQ SGF29 SIN3A SIRT6 SIX1 SIX2 SIX4 SIX5 SLC22A2 SMAD1 SMAD2 SMAD3 SMAD4 SMAD5 SMARCA4 SMARCA5 SMARCB1 SMARCC1 SMARCC2 SMARCE1 SMC1A SMC3 SMN1 SNAI2 SNAPC1 SNAPC4 SNAPC5 SND1 SNRNP70 SON SOX10 SOX11 SOX13 SOX2 SOX4 SOX9 SP1 SP140 SP2 SP3 SP4 SP7 SPDEF SPI1 SPIB SPIN1 SRC SRCAP SREBF1 SREBF2 SRF SRPK1 SRPK2 SRSF3 SSRP1 SSU72 STAG1 STAG2 STAT1 STAT2 STAT3 STAT4 STAT5A STAT5B STAT6 SUMO1 SUMO2 SUPT20H SUPT5H SUZ12 SVIL TAF1 TAF3 TAF7 TAL1 TARDBP TAT TBL1X TBL1XR1 TBP TBX21 TBX5 TBXT TCF12 TCF21 TCF4 TCF7 TCF7L1 TCF7L2 TDRD3 TEAD1 TEAD2 TEAD4 TERF1 TERF2 TERT TET2 TET3 TFAM TFAP2A TFAP2C TFAP4 TFDP1 TGIF2 THAP1 THAP11 TIAM1 TLE3 TLX1 TOP1 TP53 TP63 TP73 TRAF7 TRIM22 TRIM24 TRIM25 TRIM28 TRRAP TSC22D4 TSHZ1 TTF1 TTF2 UBE2I UBTF UHRF2 USF1 USF2 USP49 USP7 VDR VEZF1 WDHD1 WDR5 WIZ WRNIP1 WT1 WWTR1 XBP1 XRN2 YAP1 YBX1 YBX3 YY1 ZBED1 ZBTB1 ZBTB10 ZBTB11 ZBTB12 ZBTB14 ZBTB16 ZBTB17 ZBTB18 ZBTB2 ZBTB26 ZBTB33 ZBTB40 ZBTB42 ZBTB48 ZBTB49 ZBTB6 ZBTB7A ZBTB7B ZBTB8A ZC3H8 ZEB1 ZEB2 ZFAT ZFP1 ZFP14 ZFP2 ZFP28 ZFP3 ZFP37 ZFP41 ZFP42 ZFP57 ZFP64 ZFP69 ZFP69B ZFP90 ZFX ZIK1 ZIM3 ZKSCAN1 ZKSCAN2 ZKSCAN3 ZKSCAN5 ZKSCAN8 ZMIZ1 ZMYM3 ZMYND11 ZMYND8 ZNF10 ZNF100 ZNF101 ZNF12 ZNF121 ZNF124 ZNF132 ZNF133 ZNF134 ZNF135 ZNF136 ZNF138 ZNF140 ZNF141 ZNF143 ZNF146 ZNF154 ZNF157 ZNF16 ZNF169 ZNF17 ZNF175 ZNF18 ZNF180 ZNF182 ZNF189 ZNF19 ZNF197 ZNF2 ZNF202 ZNF205 ZNF207 ZNF211 ZNF212 ZNF217 ZNF22 ZNF222 ZNF223 ZNF224 ZNF225 ZNF235 ZNF239 ZNF24 ZNF248 ZNF250 ZNF254 ZNF257 ZNF26 ZNF260 ZNF263 ZNF264 ZNF266 ZNF267 ZNF273 ZNF274 ZNF28 ZNF280A ZNF280D ZNF281 ZNF282 ZNF283 ZNF284 ZNF287 ZNF292 ZNF3 ZNF30 ZNF300 ZNF302 ZNF304 ZNF311 ZNF317 ZNF318 ZNF320 ZNF322 ZNF324 ZNF329 ZNF331 ZNF333 ZNF334 ZNF335 ZNF337 ZNF33A ZNF341 ZNF343 ZNF346 ZNF35 ZNF350 ZNF354A ZNF354B ZNF354C ZNF362 ZNF366 ZNF37A ZNF382 ZNF383 ZNF384 ZNF391 ZNF394 ZNF398 ZNF407 ZNF41 ZNF410 ZNF414 ZNF417 ZNF418 ZNF419 ZNF423 ZNF425 ZNF429 ZNF430 ZNF432 ZNF433 ZNF436 ZNF438 ZNF44 ZNF440 ZNF441 ZNF442 ZNF445 ZNF449 ZNF454 ZNF460 ZNF467 ZNF468 ZNF479 ZNF48 ZNF480 ZNF483 ZNF484 ZNF485 ZNF486 ZNF488 ZNF490 ZNF501 ZNF502 ZNF506 ZNF512 ZNF513 ZNF516 ZNF518A ZNF519 ZNF525 ZNF528 ZNF529 ZNF530 ZNF534 ZNF540 ZNF543 ZNF547 ZNF549 ZNF550 ZNF552 ZNF554 ZNF555 ZNF557 ZNF558 ZNF561 ZNF562 ZNF563 ZNF564 ZNF565 ZNF566 ZNF567 ZNF570 ZNF571 ZNF573 ZNF574 ZNF580 ZNF582 ZNF584 ZNF585A ZNF585B ZNF586 ZNF587 ZNF589 ZNF592 ZNF595 ZNF597 ZNF600 ZNF605 ZNF610 ZNF611 ZNF613 ZNF614 ZNF615 ZNF616 ZNF618 ZNF623 ZNF627 ZNF639 ZNF641 ZNF644 ZNF649 ZNF654 ZNF662 ZNF664 ZNF667 ZNF669 ZNF671 ZNF674 ZNF675 ZNF680 ZNF681 ZNF682 ZNF684 ZNF687 ZNF692 ZNF695 ZNF697 ZNF701 ZNF707 ZNF708 ZNF71 ZNF711 ZNF714 ZNF716 ZNF730 ZNF740 ZNF749 ZNF750 ZNF75A ZNF75D ZNF76 ZNF765 ZNF766 ZNF768 ZNF770 ZNF776 ZNF777 ZNF778 ZNF780A ZNF783 ZNF786 ZNF789 ZNF792 ZNF793 ZNF799 ZNF8 ZNF800 ZNF805 ZNF808 ZNF81 ZNF816 ZNF823 ZNF83 ZNF837 ZNF84 ZNF846 ZNF85 ZNF875 ZNF879 ZNF92 ZNF93 ZSCAN16 ZSCAN2 ZSCAN20 ZSCAN22 ZSCAN23 ZSCAN29 ZSCAN31 ZSCAN5A ZSCAN5B ZXDB ZXDC ZZZ3
